Paper: PMC13088500
Source: Rummagene, which extracts columns of genes from supplementary tables. Genes are given as human symbols even where the study used another organism, and not in the table's order.

Column: 13148_2026_2118_MOESM2_ESM.xlsx-Supp12-Unnamed_3
Genes (1168): A2ML1 A4GALT AAK1 ABCC3 ABCC4 ABCC8 ABR ABTB2 ACAP2 ACAT1 ACKR2 ACO2 ACSL4 ACSS2 ACTA2 ACTMAP ACTN1 ACTN4 ACTR2 ACVR1 ADARB1 ADCK1 ADCY2 ADCY9 ADD1 ADD2 ADSL AFF3 AGBL1 AGO2 AGPAT4 AGTRAP AHCYL2 AHRR AIMP1 AKAP10 AKAP13 AKT3 ALAS1 ALDOA ALOX12 ALPK3 ALPP AMD1 AMIGO3 AMZ2 ANGPT4 ANKDD1A ANKFY1 ANKLE2 ANKRD11 ANKRD13D ANKRD33B ANKRD55 ANKS6 ANO8 ANPEP ANTXR1 APBA2 AQP1 ARAF ARG2 ARHGAP22 ARHGAP26 ARHGAP31 ARHGAP35 ARHGAP9 ARHGDIA ARHGEF2 ARHGEF25 ARHGEF26 ARID5B ARMH3 ARMH4 ARRB1 ASAP1 ASB2 ASCC2 ASH1L ASNSD1 ASXL1 ATF4 ATF7IP ATN1 ATOH8 ATP11A ATP13A1 ATP2A2 ATP8A2 ATP8B2 ATXN1 AUP1 AURKA AVPR1B B3GALT4 B4GALT5 BACH2 BAIAP2 BANP BATF2 BATF3 BBS9 BCAR1 BCAS3 BCAT1 BCL10 BCL11A BCL3 BCL6 BCL7A BCOR BCS1L BEND7 BFSP2 BHLHE40 BHLHE41 BICD1 BIN1 BMAL1 BMERB1 BMF BMPR1B BPNT2 BRD2 BRF1 BSN BSPRY BST1 C10orf105 C10orf95 C16orf96 C1orf174 C22orf39 C2CD2L C4orf36 C6orf132 CA12 CAB39L CACNA1C CACNA1D CACNA2D4 CACNB2 CADPS2 CALR CAMK2G CAMTA1 CAPN3 CAPN8 CAPZB CARS2 CASP10 CASP7 CASQ2 CATSPERQ CAVIN2 CBR3 CBX5 CCDC170 CCDC200 CCDC40 CCDC57 CCDC88C CCM2 CCN4 CCND3 CCNY CCT7 CD163 CD300LG CD68 CD86 CD96 CDC42BPA CDH1 CDH24 CDHR2 CDK14 CDK6 CDKAL1 CDKL4 CDKN1A CDYL CEACAM16 CELF1 CENPT CEP135 CEP250 CERS6 CFAP20DC CHCHD4 CHCHD6 CHD2 CHD5 CHI3L2 CHMP4B CHN2 CHST15 CLDN11 CLDN14 CLDND1 CLEC3B CLEC9A CLIC1 CLIP1 CLNS1A CLPB CMKLR1 CMSS1 CMTM7 CNTNAP2 COG3 COG6 COL22A1 COL23A1 COL5A1 COMMD7 COPG2 CORO1A CORO1C CPAMD8 CPD CPED1 CPLANE2 CPNE2 CPNE9 CPOX CPVL CRACR2A CREM CRHBP CROCC CRTC1 CRTC2 CSF1R CSF2 CSMD2 CSRNP1 CTIF CTNND2 CTPS1 CTSE CTSZ CTXN3 CUBN CUTA CUX1 CUX2 CXCR5 CYB5R5 CYP7B1 CYTH4 DAAM1 DAB1 DACH1 DALRD3 DAPK2 DCLK2 DCPS DCTN2 DCTPP1 DDAH2 DDHD1 DDIT4 DDX4 DDX55 DEAF1 DEF6 DENND1B DENND3 DGKD DGKE DGKQ DGKZ DHRS3 DHRS9 DISP1 DIXDC1 DLC1 DLG2 DLGAP2 DMBX1 DMTN DNAH2 DNAI2 DNAJB6 DNAJC18 DNAJC5B DNMT1 DOCK4 DOCK8 DOP1B DRC8 DSE DTHD1 DTNB DUOX1 DUS2 DUSP4 DVL1 DYM EBF1 ECE1 ECHDC3 EDAR EDN2 EEF1D EEF1G EEFSEC EEIG1 EFCC1 EFNA5 EHD1 EHD4 EIF2AK3 EIF3B EIF4A2 EIF4G1 EIF5A2 EIPR1 ELF4 ELFN1 ELFN2 ELK3 ELOC ENDOD1 ENOSF1 ENOX1 EP400 EPB41 EPB41L3 EPHB2 EPS15 ERC2 ERCC1 ERG ERI3 ERLN ESRRA ETS2 ETV6 EXOC3 EXT1 EYA3 F2RL3 FAM124B FAM174C FAM219A FAM222B FAM53B FAR2 FASN FAT4 FBLN7 FBN1 FBP1 FBRSL1 FBXL18 FBXL6 FDXACB1 FETUB FEV FGD3 FGF22 FGGY FIBP FILIP1L FKBP5 FLNB FLT1 FNBP1 FNTB FOXB2 FOXJ3 FOXK1 FOXK2 FOXN3 FOXP1 FRMPD1 FSIP1 FSTL4 FUT7 FUT8 FXYD6-FXYD2 FYCO1 GAB2 GABBR2 GABRA2 GALC GALE GALM GALNT15 GALNT2 GALNT7 GAPDH GAPVD1 GAS7 GCN1 GCNT1 GCOM1 GEMIN4 GFI1 GIPC2 GJB2 GLE1 GLT8D1 GNA12 GNAI2 GNAO1 GNB1 GNB5 GNG12 GNG7 GNS GOT2 GP5 GPANK1 GPR132 GPR137 GPR137B GPR15 GPR68 GPRIN3 GPSM3 GPX1 GRIA1 GRID1 GRK1 GRK2 GRK6 GRM6 GSDMC GSDME H3-3A HDAC11 HDAC4 HDAC9 HDGF HEBP2 HERC2 HERC3 HIP1 HIPK2 HIRA HIVEP3 HMGA1 HMGA2 HMGB1 HMGCL HMHB1 HMSD HNMT HNRNPA1 HNRNPA2B1 HNRNPF HNRNPH1 HNRNPUL1 HOXA6 HOXA7 HPCAL1 HPSE HRH1 HS3ST3B1 HS6ST1 HSD17B12 HSD17B14 HSD17B4 HSD17B8 HSF2 HSPBP1 HSPG2 HTRA2 HTT HUS1 HYAL1 IER3 IFRD1 IGF1R IGF2R IL13 IL23R IL4R ILKAP IMMP2L IMMT INPP4A INPP5F INSR INSYN2A IP6K3 IPO13 IQGAP1 IRF2BP1 ITGA11 ITGA4 ITGAE ITGAL ITGAX ITGB5 ITIH1 ITPK1 ITPR1 ITPRIP ITPRIPL1 JAML JARID2 JAZF1 JCAD JMJD8 JPT1 JSRP1 KALRN KANSL2 KAT6A KATNIP KBTBD11 KBTBD2 KCNAB2 KCNE3 KCNJ15 KCNN4 KCNT2 KCTD20 KIAA0319L KIF1C KIF5C KIF6 KIFC3 KLF13 KLF16 KLF2 KLHDC8B KMO KMT2A KRT24 KSR1 LAMA3 LAMB1 LAPTM4A LARGE1 LARP4 LDLRAD4 LETM2 LIG4 LIMA1 LIMD1 LIMK1 LIMS1 LMF1 LMNA LMO2 LMO7 LMTK2 LNX2 LPAR6 LPO LRMDA LRP10 LRP5 LRP6 LRRC2 LRRC27 LRRC32 LRRC8D LRRN2 LRRN3 LSG1 LSP1 LTBP1 LTK LTO1 LUM LURAP1L LY86 LZTFL1 M1AP MACROD1 MAD1L1 MAG MAML2 MAP2K3 MAP3K14 MAP3K20 MAP4K4 MAPK8 MAPKBP1 MAS1L MATR3 MBD3 MBNL1 MBP MCC MCCC2 MCF2L2 MCM6 MCM7 MCMBP MDFI MECOM MED24 MED26 MEF2C MEF2D MEIS2 MEPE METTL9 MGAT3 MICALL1 MICOS10 MIDEAS MKLN1 MKNK2 MKRN2 MLLT3 MMP1 MMP25 MNDA MOB3A MOGAT1 MOSMO MPRIP MPST MPZ MPZL3 MRM3 MRPS21 MRTFB MS4A1 MS4A12 MS4A4A MSI2 MSRA MTA3 MTARC2 MTCH1 MTSS1 MTSS2 MYB MYCBP MYCBP2 MYH6 MYH9 MYO10 MYO15B MYO18A MYO18B MYO1A MYO1G MYO3B MYO9A MYOM1 MYRIP NAALADL2 NADSYN1 NAF1 NAV2 NBR1 NCALD NCDN NCF2 NCF4 NCOR2 NDE1 NDRG1 NDUFAF7 NDUFS3 NDUFV1 NDUFV2 NEDD4 NEDD9 NEK6 NEK7 NEO1 NF1 NFASC NFE2 NFE2L2 NFIA NFIX NFKB1 NHEJ1 NHLRC2 NHSL1 NHSL3 NIPAL4 NLRP10 NME7 NMNAT3 NOMO2 NOP14 NOS1AP NOTCH1 NPM1 NPM2 NPPA NR1I2 NRARP NRM NRXN3 NSMCE1 NUDT12 NXF1 NXN NXPE3 OGG1 OLFML2B OPRM1 OPTN OR5A2 OSBPL3 OTUD7A OTULIN OXSR1 P2RX4 PABPC4 PACSIN2 PADI2 PADI3 PAFAH1B1 PAK4 PALLD PALM2AKAP2 PANK2 PANK4 PARD3 PBX1 PCDH7 PCNX4 PCOLCE2 PCSK5 PDC PDE1C PDE4D PDE6A PDF PDZD2 PDZRN4 PEBP4 PELP1 PEPD PEX19 PFN1 PGS1 PHACTR1 PHACTR3 PHF11 PHKB PIBF1 PIEZO2 PIK3AP1 PIK3IP1 PIK3R1 PIK3R5 PIP4K2A PIP5K1B PITPNM1 PKIG PLA2G4E PLA2G6 PLAC8 PLAGL1 PLCB4 PLCL2 PLCXD2 PLD2 PLEC PLEKHA6 PLEKHB2 PLEKHM1 PLOD3 PLXNB3 PMEPA1 PNMA1 POLE4 POLK POLR1C POLR2F POU2F3 PPARG PPARGC1B PPBP PPCDC PPCS PPIL2 PPM1M PPP1R12A PPP1R15A PPP1R21 PPP2R1B PPP2R5C PPP2R5E PPP6R1 PPP6R2 PPY PRCP PRDX5 PRELID3B PREX1 PRF1 PRICKLE2 PRKAR1B PRKCA PRKCE PRKCH PRKDC PRKN PRR3 PRRT4 PRSS23 PRUNE1 PRX PSMA6 PSMG3 PSTPIP1 PTDSS2 PTGER2 PTH2R PTK2 PTK7 PTPA PTPMT1 PTPN1 PTPN5 PTPRD PTPRN2 PTTG1IP PUM2 PYROXD2 RAB24 RAB8B RABGAP1L RABGEF1 RAD21 RAF1 RAG2 RALGDS RANBP1 RAP1A RAPGEF1 RARA RASA3 RASAL2 RASGRP1 RBL1 RBM33 RBM47 RCAN2 RCBTB2 RCL1 RELL1 REM2 RFC5 RFX3 RGS12 RGS16 RHOG RILPL1 RIN3 RIPOR3 RNF10 RNF145 RNF220 RNF34 RNF4 RNH1 ROM1 RORA RPAP2 RPH3A RPL12 RPL18A RPL23 RPL23A RPL3 RPL35 RPL4 RPS12 RPS18 RPS5 RPS6KA1 RPS8 RPTOR RRBP1 RRM2 RRS1 RTF1 RUBCN RUNX1 RUSF1 RXRB RYR1 S100A5 SAG SBNO2 SCAF4 SCAMP2 SCHIP1 SCN1B SCN7A SCUBE1 SCUBE2 SDCCAG8 SEMA4B SEMA4G SEMA6B SEMA6C SEMA7A SERPINB10 SETBP1 SETDB2 SFSWAP SGIP1 SGMS1 SH3BP5 SH3PXD2A SH3YL1 SHANK2 SHBG SHC1 SIK3 SIN3B SINHCAF SKAP1 SKI SLAIN1 SLAMF7 SLC18A2 SLC19A1 SLC1A4 SLC1A5 SLC20A1 SLC24A3 SLC25A11 SLC28A1 SLC2A1 SLC32A1 SLC35F2 SLC35F6 SLC37A4 SLC38A12 SLC39A11 SLC43A3 SLC4A1 SLC50A1 SLC5A8 SLC67A1 SLC6A3 SLC7A6 SLC9A9 SLCO4A1 SLIT1 SLITRK5 SLK SMAD3 SMAD9 SMAP2 SMG6 SMG9 SMIM3 SNAPC2 SND1 SNU13 SNX10 SOD3 SORBS1 SORL1 SORT1 SOS1 SPATS2L SPIDR SPMIP11 SPRED2 SPRY2 SPTBN1 SPTY2D1 SQOR SRGAP1 SRGAP3 SRSF1 SSR3 ST3GAL4 ST6GALNAC5 ST6GALNAC6 ST8SIA4 STAT3 STAT4 STAT5A STIP1 STK10 STK17A STK24 STK32B STK40 STOML2 STPG1 STX2 STXBP4 STXBP6 SUMF2 SUN1 SUN3 SUSD4 SUSD5 SV2C SVIL SYF2 SYNGAP1 SYNJ1 SYT7 SYT9 SZRD1 TAB1 TAB2 TAF10 TANC1 TANK TAPBP TBC1D22A TBCD TCEA3 TCF12 TCF7 TCF7L2 TDP1 TECPR2 TEKTL1 TESK2 TEX2 TFAP2B TFAP2E TG TGFA TGFBR3 TGFBRAP1 THADA THAP8 THRSP THSD7A TIGD1 TIPARP TLN1 TM4SF4 TMCC2 TMCO4 TMEM123 TMEM131 TMEM181 TMEM243 TMEM245 TMEM250 TMEM38B TMEM39A TMEM51 TMEM59L TMEM63A TMEM63B TMEM94 TMSB15A TNFAIP1 TNFAIP3 TNFAIP8 TNIP2 TNNI2 TNNT2 TNRC18 TNRC6B TNXB TOX TP73 TPCN1 TPD52 TPD52L2 TPP2 TPRA1 TPST1 TRAF1 TRAF7 TRANK1 TRAPPC14 TRAPPC3 TRAPPC9 TRERF1 TRIL TRIM2 TRIM26 TRIM69 TRIO TRIP6 TRPS1 TSC2 TSHR TSHZ1 TSTD2 TTC39A TTC7A TUBA1B TUBB6 TXNL4B UBAC2 UBALD2 UBASH3B UBC UBE2J2 UBE2N UBE2QL1 UBFD1 UBL7 UNC13D UNC79 UNC80 UPP1 USH1C USP10 USP48 USP6NL UST UXS1 VAC14 VAMP5 VAV3 VIM VPS26B VWA1 WAC WARS1 WBP1L WDFY3 WDFY4 WDR25 WDR83 WDR91 WHRN WNK4 WWC3 WWOX XKR5 XKR6 XXYLT1 XYLT1 YIPF2 ZBED2 ZBP1 ZBTB7B ZC3H3 ZCCHC9 ZDHHC14 ZDHHC3 ZEB2 ZFHX3 ZFPM1 ZFYVE21 ZKSCAN3 ZKSCAN7 ZMIZ1 ZMYND8 ZNF296 ZNF385D ZNF488 ZNF521 ZNF532 ZNF598 ZNF652 ZNF692 ZNF740 ZNF8 ZNF827 ZNFX1 ZNRF1 ZRANB3

Column: 13148_2026_2118_MOESM2_ESM.xlsx-Supp13-Unnamed_3
Genes (1269): AASS ABCC1 ABCC5 ABHD2 ABHD6 ABHD8 ABI1 ACKR3 ACKR4 ACMSD ACSS3 ACTN1 ACY1 ACYP2 ADAM11 ADAMTS16 ADCYAP1 ADGRA3 ADGRE3 ADM5 AFF1 AFF3 AGAP1 AGO2 AGPAT3 AHCYL2 AHRR AK1 AKT1 AKT3 ALOX12 ALPP AMPD2 ANAPC16 ANAPC4 ANGPTL2 ANGPTL8 ANKRD33B ANKS1A ANO6 ANP32B ANPEP ANXA1 ANXA4 AOAH APBB1IP APOLD1 APPL1 ARHGAP10 ARHGAP24 ARHGAP35 ARHGAP44 ARHGDIA ARHGEF10 ARHGEF2 ARID5B ARMC2 ARRB1 ARRDC4 ARSJ ASB2 ASCC3 ASIC4 ASPSCR1 ATF4 ATF6B ATG13 ATG4D ATL3 ATOH1 ATOH8 ATP10D ATP11A ATP1B2 ATP2A2 ATRIP ATXN1 ATXN2 ATXN7L3 AUP1 AURKA AUTS2 AVP AVPR1B B3GALT4 B3GAT2 B3GAT3 B3GNT7 BAIAP2 BANP BASP1 BATF3 BAZ2A BCAS3 BCAS4 BCAT1 BCL11A BCL2 BCL3 BCOR BHLHE40 BIK BIRC3 BIRC6 BLM BMAL2 BMERB1 BMF BPNT2 BRCA2 BRINP3 BTBD18 BTD C10orf105 C10orf95 C12orf57 C1QTNF1 C1orf54 C22orf15 C22orf39 C2CD2 C6orf89 C8orf48 CABLES1 CACHD1 CACNA1A CACNA1B CACNA1C CACNA2D4 CALB1 CALHM1 CAMKMT CAMTA1 CANT1 CAP2 CAPN2 CAPN3 CAPN8 CAPZB CARD8 CASS4 CATSPERQ CBFA2T2 CBFA2T3 CBX5 CCDC117 CCDC141 CCDC146 CCDC174 CCDC50 CCDC51 CCDC88C CCL22 CCM2 CCNJL CCR9 CD101 CD200R1 CD247 CD34 CD59 CDC42EP1 CDC42SE2 CDK6 CDKAL1 CDKN1A CDR2L CDYL CELF1 CELF2 CELF4 CELF6 CENPB CENPT CEP250 CERS2 CFLAR CGAS CGGBP1 CHADL CHD5 CHL1 CHMP4B CHRM2 CHRNB3 CHST11 CHST13 CHST8 CHSY1 CIAO3 CLASP2 CLCN4 CLDND1 CLEC14A CLEC16A CLEC3B CLIP4 CLK3 CLNS1A CLTB CLUH CMKLR1 CNNM1 CNOT12 CNTN5 CNTNAP2 COASY COL14A1 COL15A1 COL16A1 COL19A1 COL23A1 COL4A4 COLQ CORO1C CPAMD8 CPLX2 CPOX CPSF4L CRABP2 CRACR2B CRCT1 CREBL2 CREG1 CREM CRHBP CRMP1 CRNN CROCC CRTAC1 CRTC1 CRTC2 CS CSF2RB CSRNP1 CTDSP2 CTDSPL CTNNA2 CTNNBIP1 CTSA CTSW CTTNBP2 CUEDC1 CUL4A CUTA CUX1 CXCL1 CXCR5 CXXC5 CYP4F3 CYREN CYTH4 CYYR1 DAAM2 DAB1 DAB2IP DAGLB DAP DBNDD2 DCAF8 DCAKD DCPS DCTN2 DCUN1D3 DDAH1 DDIT4 DDR1 DEUP1 DHTKD1 DIP2A DIPK1A DIS3L DIS3L2 DKK2 DMTN DNAAF11 DNAAF4 DNAH14 DNAH2 DNAJC16 DNAJC6 DNAJC9 DNASE2B DNMT3A DOCK1 DOCK11 DOCK4 DOCK9 DOK4 DOK5 DOK6 DPP6 DPYSL3 DRC10 DSCAML1 DST DUSP10 DUSP4 DUSP5 DUSP6 DVL3 EBF1 ECHDC3 EDC3 EDIL3 EDN3 EDNRB EEF1B2 EEF1D EEF2 EEIG1 EFEMP1 EGFL7 EGR3 EHMT1 EIF2D EIF2S2 EIF4G1 ELL2 ELOB ELOVL6 ELP3 EMB EML6 EMX2 ENDOD1 EPB41L4A EPHA5 EPHA7 EPS15 ERC1 ERCC1 ERG ESRRA ESRRG ETS1 ETS2 ETV6 EXOC2 EXOC3L2 EYA4 F2RL3 FAM107B FAM13C FAM162B FAM171A1 FAM184A FAM47E FANCE FAT4 FBRS FBXL6 FBXO21 FBXO3 FBXO39 FBXO6 FBXW7 FCHSD2 FCRL2 FCRL6 FES FGD6 FGF23 FHIT FKBP5 FKTN FLRT2 FNIP2 FOXF2 FOXG1 FOXJ1 FOXJ3 FOXK1 FOXO1 FOXP1 FOXP4 FRMD6 FSIP1 FURIN FYB2 FYCO1 G6PC3 GABBR2 GAD1 GADD45GIP1 GAL3ST3 GALC GALNT17 GALNT2 GALNT7 GALR1 GAP43 GAPDH GARNL3 GATAD2A GBX2 GCM2 GCN1 GCOM1 GCSAML GDF1 GFI1 GJC3 GLB1L3 GLCE GLIPR1 GLIS1 GLT8D1 GNA12 GNA14 GNAI1 GNAO1 GNAQ GNB5 GNG12 GNMT GOLPH3L GPANK1 GPATCH2L GPBP1 GPC3 GPC5 GPC6 GPR132 GPR15 GPR160 GPR21 GPR26 GPR55 GPR68 GPRC5C GPRIN3 GPSM1 GPSM3 GPX1 GRB10 GRIK1 GRK6 GRM6 GSTO2 GTPBP2 GUCY1B1 H2BC13 H2BC14 HAPLN4 HBB HDAC4 HDAC9 HDGF HEBP2 HECW2 HERC2 HHIP HIC1 HIF3A HIPK2 HIVEP3 HK1 HMCN1 HMGA1 HMGA2 HMHB1 HNRNPA1 HNRNPF HNRNPUL1 HOXA11 HOXA9 HOXD12 HOXD8 HPDL HPN HS3ST6 HSD11B1L HSD17B12 HSD17B14 HSD17B8 HSF2BP HSPA1L HTR1B HTRA2 HTRA3 HTT HYAL1 HYDIN HYKK HYLS1 ICA1 IDH2 IFI27 IFIH1 IGF2BP1 IGF2R IKBKE IL13 IL17RE IL1B IL1R1 IL31RA IL4R IMMP2L ING3 INPP4A INPP5D INPP5E INS-IGF2 INSM1 INTS3 INTS4 INTU IP6K3 IPCEF1 IQGAP2 IRF2BP1 ISLR2 ITGA2B ITGAD ITGAL ITGAM ITGB5 ITPK1 ITPR1 ITPR3 ITPRIP JADE2 JAKMIP1 JAML JARID2 JAZF1 JCAD JMJD8 KANK1 KAT6A KAT6B KATNIP KCNB1 KCNC4 KCND2 KCNE3 KCNH1 KCNH2 KCNIP4 KCNJ15 KCNJ3 KCNMA1 KDM4B KDR KHNYN KIAA1958 KIF21A KIF26B KIF3B KIF5C KIF9 KIRREL3 KITLG KLC2 KLF12 KLF16 KLF4 KLF6 KLF7 KLHDC8B KLHL36 KLHL8 KMT5A KPNA6 KRT73 KSR1 KYAT1 LAMA1 LAMB1 LCLAT1 LDLR LDLRAD3 LDLRAD4 LDLRAP1 LEPR LHFPL2 LHX5 LILRA1 LIMCH1 LIMD1 LIMK2 LIMS1 LIN7A LINGO3 LITAF LMNA LMO2 LMO7 LMTK3 LNX2 LONP1 LPAR6 LPP LRFN2 LRP3 LRP5 LRRC2 LRRC41 LRRC71 LRRFIP2 LRRN3 LTBR LUM LURAP1L LUZP2 LY6D LYPD6 LYSMD2 MACROD1 MAD1L1 MAFG MAGI2 MAL2 MAML3 MAN1A1 MANBA MAP1A MAP2K1 MAP2K3 MAP3K20 MAP4K1 MAPK7 MAPKBP1 MAPT MARVELD1 MAS1L MAST4 MATN4 MAVS MB MBNL1 MBP MBTPS1 MCC MCFD2 MCHR2 MDGA2 MECOM MED26 MEF2C MEGF11 MEIS1 MEOX1 METAP1 MGAT3 MGAT4A MGRN1 MIA3 MIDEAS MIPEP MKNK2 MLLT1 MME MMP14 MMP16 MMP25 MOB3A MOGAT2 MPIG6B MPPED2 MPRIP MRM2 MSS51 MTA2 MTCL1 MTERF4 MTFR1L MTSS1 MTUS1 MXD3 MYH9 MYO10 MYO18A MYO1A MYO1G MYO5B MYO5C MYOC MYOM1 MYOZ3 NAALADL2 NACC1 NADSYN1 NAV1 NAV2 NBDY NBR1 NCALD NCAPH NCF4 NCOA1 NCOR2 NDE1 NDFIP2 NDUFB10 NDUFB11 NDUFB5 NDUFC1 NEBL NECAP2 NEDD9 NEK6 NEO1 NEUROG1 NEXN NF1 NFE2L2 NFE2L3 NFIX NFKB1 NGEF NHSL2 NKAIN2 NKIRAS2 NKX3-1 NKX3-2 NKX6-2 NME2 NMU NOCT NOL4 NOS1 NOS1AP NOTCH1 NOTCH2 NPL NPSR1 NPY2R NR1H3 NR4A3 NRG2 NRP2 NRXN2 NRXN3 NSD1 NSD2 NSMCE1 NT5C2 NUDCD3 NUDT19 NXPH1 OAS3 OPA3 OPCML OPTN OR2B6 OR5A2 OR8B12 OSBP2 OSBPL9 OSMR OTUD4 OTUD7A OTULIN OXSR1 P2RX1 P4HB PABPC4 PACS1 PACSIN2 PAK4 PALLD PARD3 PARD3B PATL2 PAX7 PBX4 PC PCBP2 PCDH20 PCDH7 PCDHAC2 PCK2 PCSK5 PDE10A PDE1A PDE1C PDE2A PDE3A PDE3B PDE4D PDE6G PDGFRB PDZD2 PELP1 PEMT PEPD PEX10 PFKFB3 PGM3 PGR PHACTR1 PHB1 PHF19 PHF24 PI4KB PIGU PIK3IP1 PIK3R5 PIP4K2A PITPNM2 PKD2 PKIB PKIG PKN1 PLA2G6 PLA2R1 PLCL2 PLCXD2 PLD2 PLEKHO1 PLLP PLRG1 PLXNA2 PLXNB1 PLXNB2 PLXND1 PMEPA1 PNKD PODN POFUT4 POLK POLR2G PPARA PPFIA4 PPFIBP1 PPFIBP2 PPM1A PPP1CA PPP1R15A PPP1R7 PPP1R9B PPP2R5C PPP3CA PRDM15 PRDM16 PRELID1 PRKAG2 PRKAR2B PRKCA PRKG1 PRMT1 PRORP PRPF40A PRRC2A PRRT2 PRSS23 PRUNE1 PSEN2 PTBP1 PTCRA PTGDR2 PTGFRN PTH2R PTK2 PTK2B PTPA PTPN5 PTPN7 PTPRD PTPRF PTPRJ PTPRN2 PXMP2 PYCR1 RAB24 RAB26 RAB34 RAB37 RAB8A RABGAP1L RAD21 RAD51B RAI1 RALA RALGDS RALGPS1 RAPGEF1 RARA RARG RASA2 RASA3 RASAL2 RASEF RASGRF1 RASGRP1 RASSF1 RASSF5 RB1 RBL1 RBM17 RBM20 RBM24 RBM3 RBM34 RBM47 RBP4 RBP7 RBX1 RCC2 RCCD1 REC8 REEP4 RELL1 RERE RET RFX3 RFX5 RGS12 RGS6 RGS9BP RHBDD1 RHOBTB1 RHOBTB3 RIIAD1 RILPL2 RNASEK RNF111 RNF145 RNF152 RNF175 RNF220 RNF4 RNF44 RNH1 RNLS RNPS1 ROBO2 ROCK2 ROR1 ROR2 RPAP2 RPH3AL RPL12 RPL13 RPL17-C18orf32 RPL18A RPL3 RPL35 RPL4 RPL6 RPL8 RPS15A RPS18 RPS6 RPS6KA1 RPS6KA4 RPS6KA5 RPTOR RRAS2 RRM2 RRP9 RSPO3 RTL1 RUNX1 RUNX3 RYBP S100A13 S1PR3 SAMD14 SAMHD1 SAMSN1 SBNO2 SCARF2 SCLT1 SCLY SCN7A SCRN1 SCUBE1 SDCCAG8 SDHA SDK1 SDK2 SEC14L2 SEC14L4 SEMA3C SEMA6A SEMA6D SEMA7A SERINC5 SERP2 SET SETBP1 SETD1B SETD3 SH3BP1 SH3KBP1 SH3PXD2A SHC1 SHISA5 SHMT2 SHROOM3 SIGLEC15 SIK3 SIRPB1 SIX1 SKAP1 SKI SKOR1 SLAMF7 SLC15A1 SLC15A3 SLC19A1 SLC19A3 SLC1A4 SLC1A5 SLC24A3 SLC27A6 SLC28A1 SLC2A1 SLC32A1 SLC34A2 SLC35C1 SLC35F3 SLC37A4 SLC39A8 SLC43A3 SLC44A1 SLC4A1 SLC4A2 SLC50A1 SLC5A7 SLC6A2 SLC6A20 SLC75A1 SLC7A2 SLC7A5 SLC7A6 SLCO2A1 SLCO3A1 SLCO5A1 SLCO6A1 SLIT3 SLITRK1 SLITRK3 SLITRK5 SMAD3 SMAD7 SMARCA2 SMG6 SMIM3 SMO SMTN SMURF1 SNAP91 SNAPC2 SNCA SNED1 SNX5 SOCS3 SORCS2 SORCS3 SORL1 SOX11 SP2 SPARC SPC24 SPEG SPI1 SPRYD7 SPTB SPTBN1 SPTY2D1 SRC SREK1 SRGAP1 SSBP4 SSH1 SSH2 ST6GAL2 ST6GALNAC5 STAB1 STAU1 STEAP4 STIM2 STK32B STK32C STK40 STRN4 STUB1 STX8 STXBP4 STXBP5 SURF4 SV2C SYDE1 SYF2 SYMPK SYNGAP1 SYNGR1 SYNGR3 SYNPO SYNPR SYT1 SYT5 SYT6 TAB1 TAL1 TANC1 TANK TATDN1 TBC1D10B TBC1D14 TBC1D22A TBCD TBL2 TBPL1 TBX5 TCEA2 TCF24 TECPR2 TEKT2 TEX19 TEX30 TFAP2A TGM7 THADA THAP11 TIAM1 TIGIT TIMCC TINAGL1 TIPARP TLCD5 TLL1 TLN1 TMCC3 TMEM123 TMEM132C TMEM273 TMEM51 TMEM53 TMEM64 TMIGD2 TMOD1 TNFRSF1B TNFRSF4 TNIK TNIP1 TNIP2 TNR TNRC18 TOLLIP TOM1 TOX3 TP53I11 TPD52 TPD52L2 TPI1 TPM1 TPM3 TPO TPP2 TPST1 TRAF2 TRANK1 TRAPPC14 TRAPPC9 TRERF1 TRIB2 TRIL TRIM24 TRIM26 TRIM69 TRIP6 TRIQK TSC22D3 TSHR TSHZ1 TSPAN2 TSPAN4 TTBK1 TTC7A TTLL4 TTPAL TUBA1B TUBB TUBGCP2 TUFT1 TWF2 UBAC2 UBASH3A UBASH3B UBE2F UBE2I UBE2L3 UBL7 UBR4 UCHL1 UCKL1 UCP1 UMODL1 UNC13B UNC13D UNC5C UNC5D UNC79 UPK1A UQCRC1 USP36 USP7 USPL1 UVRAG UXS1 VARS1 VAV2 VGLL2 VMP1 VOPP1 VPS13D VPS25 VPS50 VSTM2A WARS1 WBP1L WDR72 WDR83 WDR90 WNK2 WNT2 WNT2B WNT9B WWC3 WWOX XRCC6 XYLT1 YBX1 YBX2 YY1 ZBTB16 ZBTB38 ZBTB48 ZBTB7A ZC3H3 ZCCHC24 ZCCHC3 ZDBF2 ZDHHC18 ZEB2 ZFPM1 ZFYVE21 ZGPAT ZIC3 ZIK1 ZMIZ1 ZMIZ2 ZMYND8 ZNF217 ZNF335 ZNF385D ZNF423 ZNF454 ZNF462 ZNF48 ZNF491 ZNF503 ZNF572 ZNF598 ZNF607 ZNF618 ZNF646 ZNF704 ZNF718 ZNF787 ZNF835 ZNRF1 ZP3

Column: 13148_2026_2118_MOESM2_ESM.xlsx-Supp17-Unnamed_3
Genes (466): ABCC4 ABCC8 ABHD12 ACSS2 ACSS3 ADAM11 ADCY9 ADD2 ADRA1A ADSL AHNAK AHRR ALPP ANKFN1 ANKS1A ANO6 ANPEP ANXA4 AP1G2 APBB1IP APP APPL1 ARID5B ARL15 ARPC3 ARRB1 ARRDC4 ASAP2 ASB2 ATP6V0E1 ATP8A1 ATRIP ATXN1 ATXN7L3 AUP1 AVPR1B AZU1 B4GALNT3 B4GALT2 BATF3 BCOR BIRC3 BMERB1 BMF BMPR1B BRF1 BSN BTBD1 C10orf105 C1QTNF1 CA12 CACNA1C CALD1 CAMK2G CAMK4 CAPZB CASQ2 CBX5 CCDC17 CCDC88C CCM2 CCND3 CDK6 CDKN1A CELF1 CHD5 CLDND1 CLEC16A CLEC3B CMIP CMKLR1 CNTNAP2 COL24A1 COL27A1 COMMD3 COQ8B CPAMD8 CPEB3 CPNE8 CPOX CRACR2A CREM CRTC2 CRTC3 CSNK2A1 CSRNP1 CSRP1 CTRB1 CTSW CUTA CXCR5 CYTH4 DAB1 DCPS DCTN2 DDX10 DENND1B DENND2D DIDO1 DIS3L2 DLG2 DMTN DNAH2 DOT1L DTD1 DTNB DUS2 DUSP4 DUSP5 DUT DYNLT5 EBF3 ECHDC3 EDC3 EDN2 EEF1G EFNB2 EHBP1 EIF2S1 ENDOU ENOSF1 EPB41L3 ERGIC1 ESRRA ETS2 ETV6 F2RL3 FAM107B FAM110A FAM184A FAM53B FBXL6 FGF22 FGF23 FOXJ3 FOXK1 FSIP1 FSTL4 FURIN GAB2 GABRG3 GALE GAS7 GATAD2A GCOM1 GFI1 GNA12 GNAI2 GNAQ GNG12 GNG7 GNS GOLGA7B GPR15 GPR68 GPX1 GRIA1 GRK2 GRK6 GRN HBG1 HERC2 HIVEP3 HMGA2 HMGB1 HMHB1 HNRNPA1 HNRNPUL1 HRH1 HSD17B12 HTT HUS1 ICAM5 IGSF8 IL19 IL27 IL36R IMMP2L INCENP INPP1 INPP5D INTS9 IQSEC1 ITGA2 ITGAL ITGB5 ITPK1 ITPKB JAML JARID2 JMJD8 JPH4 JTB KAT6A KATNIP KCNJ13 KCNN3 KIAA0319L KIF13B KLC1 KLF7 KRT72 LARGE1 LARS2 LDB2 LETM1 LIMS1 LMF1 LMNA LMO2 LMO7 LNX2 LPAR6 LRP5 LRRN3 LZTFL1 LZTR1 MAD1L1 MAPK7 MARCKSL1 MAS1L MAST2 MAZ MBNL1 MBTPS1 MCF2L2 MDFIC MEGF11 MGAT3 MIDEAS MINDY1 MMP25 MOB3A MOGAT2 MORC2 MOSMO MPPED2 MPZL3 MS4A1 MTO1 MTSS1 MTURN MUC13 MYLK MYO18A MYO1G MYOM1 N4BP2L1 NBR1 NCALD NCEH1 NDUFV2 NECTIN1 NEDD9 NEK6 NF1 NFAM1 NFE2 NFE2L2 NFE2L3 NFIB NMNAT2 NOD2 NOS1AP NR3C1 NRARP NSD3 NUP210 OPTN OR10T2 OSBPL6 PANK3 PANK4 PARD3 PARVG PDE12 PDE1C PDGFRA PDZD2 PGS1 PIK3AP1 PIK3R5 PIP4K2A PKIB PLA2G6 PLCL2 PLEKHB2 PLPP5 POLK POU2F3 PPBP PPM1H PPP1R15A PPP1R9B PRDM10 PRDM16 PRDX6 PRELID3B PREX1 PRKAG2 PRKAR1B PRSS1 PRSS23 PRSS36 PRUNE1 PSD PSMG1 PTK2 PTPRN2 PTPRR PYROXD2 RAB8B RABGAP1L RALA RALGDS RALY RANBP1 RAPGEF1 RAPGEFL1 RARA RASAL2 RASGRF1 REG3G RGMA RHOA RHOG RILPL2 RIN3 RNF125 RNF145 RNH1 RPAP2 RPL22 RPS5 RPS6KA1 RPTOR RREB1 RRS1 RTN4R RUBCN RUNX1 RUNX2 RUNX3 RXRB SAFB SCAF4 SCARF1 SCN7A SELENOT SEMA6A SEMA7A SFSWAP SGIP1 SH3BP5 SH3PXD2A SHC1 SIK3 SKAP1 SLAMF7 SLC16A5 SLC18A2 SLC20A1 SLC24A3 SLC25A45 SLC25A46 SLC28A1 SLC2A1 SLC34A1 SLC35E1 SLC43A2 SLC43A3 SLC4A8 SLC50A1 SLCO4A1 SMAD6 SMG6 SMIM3 SNAPC2 SNX29 SNX5 SNX7 SORBS3 SORCS2 SORL1 SOS1 SPATS2L SPECC1 SPEF2 SPEG SPRED2 SPTBN1 SRC SRSF8 SSH1 SSR3 ST8SIA5 STAM STK24 SUCO SUN1 SVIL SYNDIG1 SZRD1 TAB1 TACC1 TAF10 TAMALIN TANC1 TANGO2 TAOK1 TBC1D22A TBC1D8 TBCD TCEA3 TCF12 TCF7 TCIRG1 TEC TEPSIN TESC TESK2 TIE1 TIMCC TLCD5 TMEM181 TMEM217 TMEM51 TMEM68 TNFRSF4 TNFSF8 TNNI2 TNRC18 TOR4A TPP2 TPST1 TREM2 TRERF1 TRIM44 TRPS1 TSHR TSHZ1 TUBA1B TWF2 TXLNA UBC UCK2 UNC5B UVRAG VARS1 VDAC3 VPS35L WBP1L WDFY3 WDR26 WDR81 WDR90 WWC3 XKR5 XXYLT1 XYLT1 ZBP1 ZBTB17 ZC3H3 ZDHHC14 ZMIZ1 ZMYND8
